Paper: PMC10208889
Gene lists read by software from the paper's tables and supplementary files (Rummagene). Names were converted to human gene symbols, whatever the organism studied; row order is not kept.

Column: main.nxml--Gene_ID
Caption: most significantly affected 10 genes exhibiting the greatest fold-difference values were FEZF2 and LRRC17 (**Table 3**)  Top 10 differentially expressed mRNAs in granulosa cells from prehierarchical follicles treated with 1,000 ng/mL quercetin treatmentFEZF2BHLHA15AvBD1DDX4C21orf58OSTNKCNH4ODAD2HMX3SBSPONLRRC17RTN4RCRHR2ANO6SLC30A10SLCO2B1MMP27DIO1ADGRL4COLEC10
Genes (19): ANGPT2, GCG, CRHR2, CACNG4, NTF3, FLT1, MAPK12, CDKN1A, GADD45B, CDK2, UGT1A1, MAPKAPK3, BRCA1, VEGFD, PRKCB, PCNA, ACTB, CACNA1D, CDK1

Column: main.nxml--Gene_name
Genes (19): ANO6, ODAD2, DDX4, SLC30A10, COLEC10, KCNH4, C21orf58, DIO1, SBSPON, OSTN, RTN4R, LRRC17, ADGRL4, MMP27, CRHR2, SLCO2B1, HMX3, FEZF2, BHLHA15
